Source: Rummagene, which extracts columns of genes from supplementary tables. Genes are given as human symbols even where the study used another organism, and not in the table's order.

Genes (12): FAXC, GRB2, GSTT1, KRAS, MAP2K1, MAPK1, NDUFB9, NOL11, RHEB, SEC61A2, SEH1L, SOS1
Column: gb-2009-10-2-r20.nxml--Human_homologue
Caption: regulators of Drosophila cell size, a library of approximately 22,000 double-stranded RNAs (dsRNAs) covering 9**1**  List of top hits from computational analysis of mean cell area in images from a high-content genome-wide RNAi screenSOS1GRB2CART1GSTT1PDGF/VEGFMAPK1SEC61A2RHEBSEH1LKRASPTPN11 (SHP-2)NDUFB9NOL11C6orf168MAP2K1

Genes (23): AKT3, BRAF, GRB2, INSR, IRS1, KRAS, KSR1, MAP2K1, MAPK1, MTOR, PDPK1, PIK3C3, PIK3R3, PTEN, PTPN11, RASA3, RHEB, RPS6KB1, SOS1, TSC1, TSC2, VEGFA, VEGFC
Column: gb-2009-10-2-r20-S2.xls-Table_S2-Human_Homologue
Caption: from computational analysis of images from a high-content genome-wide RNAi screen. Additional data file **2**  Additional data file 2Columns I-K: 'Y' indicates a hit, 'N' indicates that a dsRNA was screened but not hit and '-' indicates that no dsRNA targeting the gene in question was screened. All image analysis scores along with original images and dsRNA primer and amplicon details from the entire screen are available online in the FLIGHT database [20]  Click here for file

Genes (57): AKIRIN2, ASH1L, AXIN1, BRWD3, CACNA1H, CHD7, CSNK1A1, DDX10, DPF3, ELAVL4, FAXC, FLNA, FMNL2, FOS, GNL3L, GPC4, GRB2, GSTT1, HEXB, ITGB1, JUND, KAT6A, KRAS, LMAN1, MAP2K1, MAPK1, MTSS1, MUC2, NDUFB9, NOL11, PDLIM5, POMP, PPIE, PSMA3, PSMC2, PSMC4, PTPN11, RAP2A, RHEB, RPS18, RPS8, RUFY2, SEC61A2, SEH1L, SEM1, SETD3, SOS1, SOX10, SWI5, TAF3, TLN2, TMPRSS3, TOP1, TUBB2B, TUBB4B, UBE2L3, ZBTB20
Column: gb-2009-10-2-r20-S1.xls-Table_S1-Human_Homologue
Caption: additional data are available with the online version of this paper. Additional data file **1**  Additional data file 1This list was generated using a mean cell area z-score threshold of less than -2. dsRNAs giving rise to visually confirmed phenotypes are highlighted in yellow. Columns J-L: 'Y' indicates a hit, 'N' indicates that a dsRNA was screened but not hit and '-' indicates that no dsRNA targeting the gene in question was screened  Click here for file

Paper: PMC2688285
